Paper: PMC6063960 (part 3 of 4)
Gene lists read by software from the paper's tables and supplementary files (Rummagene). Names were converted to human gene symbols, whatever the organism studied; row order is not kept.

Column: 41598_2018_29472_MOESM2_ESM.xlsx-SP_vs_C-gene_id
Caption: Differential expression analysis revealed 2297 differentially expressed (DE) genes (DEGs) in CP vs C, 23**1**  Supplementary Table 1
Genes (2227): A2ML1, A4GALT, AAMDC, AASS, ABCA13, ABCA3, ABCA4, ABCA6, ABCA8, ABCA9, ABCB4, ABCC9, ABHD17C, ABHD5, ABI3BP, ABITRAM, ABL1, ABLIM2, ABLIM3, ABRACL, ACACA, ACACB, ACAD8, ACADL, ACADM, ACCS, ACE, ACE2, ACKR1, ACKR2, ACKR3, ACOT7, ACP3, ACP5, ACP7, ACSBG1, ACSS3, ACVRL1, ACY1, ADAM22, ADAM23, ADAM33, ADAMDEC1, ADAMTS1, ADAMTS10, ADAMTS18, ADAMTS2, ADAMTS3, ADAMTS4, ADAMTS5, ADAMTS7, ADAMTS9, ADAMTSL1, ADAMTSL3, ADAMTSL5, ADAP2, ADCY2, ADCY4, ADCY5, ADCY6, ADCY8, ADD3, ADGRA2, ADGRB1, ADGRD1, ADGRE5, ADGRF5, ADGRL2, ADGRL3, ADH1B, ADH7, ADIPOR1, ADIRF, ADM, ADRA2A, ADRA2C, ADRB2, ADTRP, AEBP1, AFAP1L1, AFF3, AGAP1, AGAP2, AGFG2, AGPAT5, AGR2, AGR3, AGT, AGTR1, AHDC1, AIF1L, AIM2, AK7, AKAP12, AKR1B10, AKR1C1, AKR1C2, AKR1C3, ALAS1, ALDH1A2, ALDH1B1, ALDH3B1, ALDH3B2, ALDH5A1, ALOX12B, ALOX15B, ALOXE3, ALPK2, ALPK3, AMMECR1, AMOT, AMOTL2, ANGPT1, ANGPTL2, ANGPTL5, ANK2, ANKEF1, ANKRD13B, ANKRD22, ANKRD33B, ANKS6, ANO2, ANXA3, ANXA6, AOC3, AOX1, AP1S3, APBA1, APBB1, APELA, APLN, APOC1, APOL1, APOL6, APOLD1, AQP1, AQP9, AR, ARFGEF3, ARG1, ARHGAP11A, ARHGAP11B, ARHGAP20, ARHGAP33, ARHGAP6, ARHGEF10, ARHGEF15, ARHGEF17, ARHGEF25, ARHGEF26, ARID5A, ARL11, ARL5B, ARMH4, ARSF, ART4, ASAP2, ASIC2, ASPA, ASPG, ASPM, ATF3, ATG16L2, ATG9B, ATIC, ATOH8, ATP10A, ATP10B, ATP12A, ATP13A3, ATP13A4, ATP13A5, ATP1B1, ATP2A3, ATP5MC3, ATP6V0D2, ATP6V1B2, ATP6V1D, ATP8A2, ATP8B2, AURKA, AVPR1A, AWAT1, AWAT2, AXL, B3GNT3, B4GALNT2, BAG2, BAK1, BARX2, BATF2, BCAN, BCAR1, BCAR3, BCAS1, BCHE, BCL2, BCL6B, BDH1, BEND6, BGN, BHMT2, BIK, BIN1, BIRC3, BIRC5, BLM, BLNK, BMAL2, BMERB1, BMP1, BMP2K, BMP3, BMPER, BMX, BOC, BPIFC, BRCA2, BRIP1, BST1, BTBD16, BTC, BTG2, BTG3, BTNL9, BUB1, C11orf96, C12orf56, C14orf132, C16orf89, C1QTNF1, C1QTNF12, C1QTNF2, C1QTNF3, C1QTNF5, C1QTNF6, C1QTNF7, C1orf115, C2CD4B, C3, C3orf52, C3orf70, C5orf22, C5orf46, C6, C6orf62, C7, C7orf25, CA6, CAB39L, CACNA1G, CACNA1H, CACNA2D1, CADM2, CADM3, CADPS, CALB2, CALHM2, CALHM4, CALHM5, CALML3, CALN1, CAMSAP3, CAPN6, CARD18, CARD6, CARHSP1, CARNMT1, CASK, CASP1, CASP5, CASQ2, CAVIN1, CAVIN2, CAVIN3, CBLN2, CBX2, CBX7, CCBE1, CCDC102A, CCDC102B, CCDC136, CCDC141, CCDC149, CCDC34, CCDC50, CCDC80, CCDC85A, CCL13, CCL14, CCL17, CCL18, CCL22, CCL27, CCN1, CCN2, CCN4, CCN5, CCN6, CCNA2, CCNB1, CCNB2, CCNE1, CCNF, CCR5, CCR7, CCT6A, CD177, CD1B, CD2, CD226, CD24, CD248, CD274, CD276, CD28, CD300E, CD300LG, CD34, CD3D, CD3E, CD3G, CD69, CD70, CD80, CD81, CD82, CD93, CD99L2, CDA, CDC20, CDC25A, CDC42EP2, CDC6, CDCA2, CDCA5, CDCA7, CDH23, CDH26, CDH3, CDH5, CDH6, CDHR1, CDK1, CDK14, CDK5R1, CDKN1C, CDKN2B, CDKN3, CDON, CDR2, CDR2L, CEACAM19, CEACAM5, CEACAM6, CEBPD, CECR2, CENPE, CENPF, CEP55, CERS3, CES1, CES3, CFAP251, CFAP410, CFAP45, CFD, CFI, CFL2, CGNL1, CHAC1, CHD7, CHEK1, CHI3L1, CHI3L2, CHL1, CHORDC1, CHP1, CHP2, CHRD, CHRDL1, CHRM4, CHRNA5, CHRNA9, CHST14, CHST2, CHST7, CHSY3, CIART, CIB2, CIDEA, CILP, CILP2, CIRBP, CKAP2, CKAP2L, CKMT1A, CKS2, CLCA2, CLCN5, CLDN11, CLDN23, CLDN3, CLDN5, CLDN8, CLEC11A, CLEC14A, CLEC2A, CLEC2D, CLEC3B, CLEC7A, CLIP2, CLSPN, CLSTN2, CMBL, CMPK2, CMTM6, CNDP2, CNFN, CNKSR2, CNKSR3, CNNM4, CNRIP1, CNTNAP1, CNTNAP3, COA6, COL13A1, COL14A1, COL16A1, COL18A1, COL1A1, COL1A2, COL23A1, COL25A1, COL5A1, COL5A2, COL5A3, COL6A1, COL6A2, COL7A1, COL8A2, COLEC12, COMTD1, COPZ2, COQ8A, CORO2B, COX5A, COX7A1, COXFA4L3, CP, CPA4, CPE, CPED1, CPLX3, CPQ, CPSF3, CPXM1, CPZ, CRABP2, CRACR2A, CRAT, CRCT1, CREB3L1, CREG1, CRIP1, CRIP2, CRISPLD1, CRNN, CROCC, CROT, CRTAP, CRY2, CSF1, CSF3, CSRNP1, CST1, CST6, CST7, CSTA, CSTB, CTHRC1, CTLA4, CTNND2, CTPS1, CTSB, CTSC, CTSF, CTSK, CTSV, CUEDC1, CWH43, CXCL1, CXCL10, CXCL16, CXCL2, CXCL8, CXCR2, CYB5R2, CYB5R3, CYCS, CYFIP2, CYGB, CYP27B1, CYP27C1, CYP2J2, CYP2S1, CYP2W1, CYP3A5, CYP4B1, CYP4F11, CYP4F12, CYP4F2, CYP4F22, CYS1, CYSRT1, DAAM2, DACH1, DACT1, DAGLA, DAPP1, DBN1, DBP, DCANP1, DCHS1, DCHS2, DCLK1, DCLK2, DCN, DCT, DDI2, DDIAS, DDR2, DDX52, DDX60, DDX60L, DENND2A, DENND2D, DENND3, DENND5A, DENND5B, DEPDC1, DEPDC1B, DEPP1, DGAT2L6, DGCR6, DGKQ, DHCR7, DHRS9, DIAPH3, DIP2C, DIPK2B, DISP1, DIXDC1, DKC1, DKK1, DKK2, DLC1, DLGAP5, DLL4, DMPK, DMRT2, DMRT3, DNA2, DNAH1, DNAH17, DNAJA1, DNAJB4, DNAJC6, DNASE1L2, DONSON, DORIP1, DPAGT1, DPT, DPY19L2, DPYSL3, DSC2, DSEL, DSG3, DUOXA1, DUSP1, DUSP14, DUSP18, DUSP7, DYNLL1, DYNLT3, DZIP1L, E2F2, E2F7, E2F8, EAF1, EBF1, EBF2, EBF3, EBNA1BP2, EBP, ECE2, ECM1, ECSCR, EDA, EDN1, EDN2, EEF2K, EFEMP2, EFHC2, EFR3B, EGFL6, EGFL7, EHD2, EHD3, EIF2B2, ELANE, ELAPOR2, ELF3, ELF5, ELMOD1, ELN, ELOVL3, ELOVL4, ELOVL5, ELOVL7, EMILIN1, EMILIN2, EML1, EMP3, EN1, ENDOU, ENKD1, ENKUR, ENO2, ENOX1, ENPEP, ENPP1, ENPP2, ENPP4, ENPP5, ENTPD7, ENTREP1, EPDR1, EPGN, EPHA3, EPHA4, EPHB1, EPHB2, EPHX3, EPN2, EPN3, EPOP, EPSTI1, ERG28, ERO1A, ERP27, ERVMER34-1, ESAM, ESCO2, ESPN, ESR1, ESRP1, ETHE1, ETV4, EVC2, EXO1, EZH2, F10, F12, F2RL3, F3, FA2H, FAAH2, FABP3, FABP5, FABP7, FABP9, FADS3, FADS6, FAM107A, FAM110C, FAM110D, FAM111B, FAM117A, FAM149A, FAM162B, FAM167A, FAM169A, FAM174B, FAM180A, FAM180B, FAM25A, FAM3B, FAM43A, FAP, FAR2, FAT3, FBLN1, FBLN5, FBLN7, FBP1, FBXL7, FBXO31, FBXO45, FBXO5, FBXO6, FBXW10B, FCGR3A, FCGRT, FCHO1, FCHSD1, FCMR, FDFT1, FDPS, FEN1, FERMT1, FERMT2, FETUB, FEZ1, FFAR2, FGD5, FGF13, FGF18, FGFBP1, FGFBP2, FGFR1, FGFR3, FGFRL1, FHDC1, FHIP1B, FHL1, FHL5, FIBIN, FILIP1, FKBP10, FKBP14, FKBP9, FLRT3, FLT4, FLVCR2, FMO2, FN1, FNDC1, FNDC5, FOS, FOSB, FOSL1, FOXE1, FOXF2, FOXN1, FOXP2, FOXQ1, FRAT1, FREM1, FRMPD1, FSTL3, FUT1, FUT2, FUT3, FXYD1, FYB1, FYN, FZD3, FZD5, GAA, GABRA4, GADD45B, GAL, GAL3ST4, GALNT12, GALNT13, GALNT15, GALNT16, GALNT17, GALNT3, GALNT6, GAP43, GAR1, GARNL3, GART, GAS1, GAS6, GASK1A, GATA2, GATA3, GBA1, GBP1, GBP3, GBP4, GBP5, GBP6, GCH1, GCLM, GCNT4, GCSAM, GDA, GDF10, GDPD2, GDPD3, GDPD5, GEM, GFAP, GFPT2, GGCT, GGH, GGT5, GGT7, GIGYF1, GINS1, GINS2, GINS3, GIPC2, GJA3, GJA4, GJB2, GJB4, GJB6, GJC2, GK, GLB1L3, GLDC, GLIPR2, GLIS2, GLRB, GLRX, GLT1D1, GLT8D2, GLTP, GM2A, GNA11, GNA15, GNAZ, GNE, GNG11, GNLY, GOLGA7B, GOT1, GOT2, GPATCH4, GPIHBP1, GPR12, GPR15LG, GPR176, GPR68, GPRC5A, GPRC5B, GPRC5C, GPRC5D, GPRIN2, GPT2, GPX3, GPX8, GREB1, GREB1L, GREM2, GRHL1, GRHL3, GRK5, GRPEL2, GSDMA, GSDMC, GSTA4, GSTM2, GSTM3, GSTM5, GTF2IRD2, GTSE1, GUCY1A2, GUF1, GXYLT2, GYPC, GZMA, H1-1, H1-10, H1-5, H2AC13, H2AC14, H2AC16, H2AC4, H2BC13, H2BC14, H2BC17, H2BC3, H2BC9, H3C11, H3C12, H3C3, H3C6, H3C7, H3C8, H4C13, H6PD, HACD2, HAL, HAS2, HAS3, HBA1, HCAR2, HCAR3, HCCS, HDAC1, HDAC5, HEATR3, HEBP1, HELLS, HELZ2, HEPHL1, HERC6, HEXA, HEYL, HIC1, HID1, HIF1A, HIGD1A, HILPDA, HIPK2, HJURP, HK2, HLA-DRB1, HLF, HMCN2, HMGB3, HMGCR, HMGCS1, HMMR, HMOX1, HMOX2, HOMER1, HOOK1, HOXA10, HOXA9, HOXB3, HOXB7, HOXC13, HOXC8, HOXC9, HPSE, HPSE2, HR, HRCT1, HRH2, HRNR, HS1BP3, HS3ST2, HS3ST3A1, HS3ST6, HSD17B11, HSD17B13, HSD17B14, HSD17B2, HSD3B7, HSF4, HSPA12B, HSPA4, HSPA4L, HSPB3, HSPB6, HSPB7, HSPG2, HSPH1, HTR7, HTRA1, HTRA3, HUNK, HYAL4, ICA1L, ICOS, ID4, IDH3A, IDI1, IDO1, IER2, IFFO1, IFI27, IFI44, IFI44L, IFI6, IFIH1, IFIT1, IFIT3, IGDCC4, IGF2, IGFBP5, IGFBP6, IGFL4, IGLL5, IGSF10, IHO1, IKZF2, IKZF3, IL12RB2, IL17D, IL17F, IL17RD, IL17RE, IL1A, IL1B, IL1RN, IL21R, IL2RG, IL31RA, IL34, IL36A, IL36B, IL36G, IL36RN, IL37, IL6, IL7R, INA, INMT, INPP5A, INSIG1, INSYN1, IQCN, IRAK2, IRF2BP1, IRF7, IRF9, IRS1, IRS2, IRX1, ISG15, ISG20, ISLR, ISM1, ITGA1, ITGA11, ITGA5, ITGA7, ITGA9, ITGAX, ITGB3, ITGB6, ITGBL1, ITIH3, ITIH5, ITM2A, ITM2C, IVL, JAM3, JAZF1, JCAD, JCHAIN, JDP2, JPH2, JUN, JUNB, JUND, KANK2, KANK3, KANTR, KATNAL1, KAZALD1, KBTBD8, KCNA1, KCNA6, KCNB1, KCND2, KCNE4, KCNIP3, KCNJ15, KCNJ2, KCNJ8, KCNK2, KCNK5, KCNK6, KCNMA1, KCNMB1, KCNMB4, KCNT2, KCTD1, KCTD17, KCTD21, KDM1B, KIAA0513, KIAA1217, KIAA1614, KIF11, KIF14, KIF15, KIF18A, KIF18B, KIF23, KIF26A, KIF2A, KIF2C, KIF4A, KIF5C, KLF11, KLF15, KLF2, KLF4, KLF6, KLF9, KLHDC7B, KLHL13, KLHL29, KLK12, KLK14, KLK6, KLK8, KLK9, KLRB1, KNL1, KNSTRN, KPNA2, KRT19, KRT26, KRT27, KRT28, KRT31, KRT32, KRT33B, KRT34, KRT35, KRT36, KRT37, KRT38, KRT39, KRT6A, KRT6B, KRT71, KRT72, KRT73, KRT74, KRT75, KRT77, KRT79, KRT80, KRT81, KRT82, KRT83, KRT86, KRT9, KRTAP1-5, KRTAP11-1, KRTAP13-1, KRTAP5-9, KRTAP9-3, KRTAP9-6, KRTAP9-7, KY, KYNU, L1CAM, LAD1, LAMA4, LAMA5, LAMB2, LAMB4, LAMC1, LAMC3, LAMP3, LAMTOR4, LAP3, LARP6, LATS2, LCE2A, LCE3C, LCE3D, LCE3E, LCE5A, LCK, LCLAT1, LCN2, LCP1, LDB2, LDB3, LDHD, LEF1, LEO1, LEP, LEPR, LGI3, LGI4, LHFPL6, LHX2, LHX6, LIF, LIFR, LIMCH1, LIMS2, LIPC, LIPG, LIPK, LMNB1, LMOD1, LOC389831, LONRF1, LOX, LOXL2, LOXL4, LPAR1, LPAR3, LPAR5, LRATD1, LRCH2, LRFN5, LRG1, LRP3, LRP4, LRP5, LRP8, LRRC17, LRRC2, LRRC32, LRRC4B, LRRC55, LRRC8B, LRRN1, LRRN4CL, LSAMP, LSMEM1, LSP1, LTBP4, LTF, LVRN, LY6D, LYPD3, LYPD5, LYPD6, LYRM9, LYVE1, LYZ, LZTS3, MAB21L1, MACROH2A1, MAD2L1, MAFF, MAGEH1, MAMDC2, MAML2, MAN1C1, MANF, MANSC1, MAP1A, MAP1B, MAP1LC3C, MAP3K3, MAP3K8, MAP3K9, MAP6, MAP7, MAPK8IP1, MAPT, MARS2, MARVELD1, MARVELD2, MARVELD3, MAST4, MAT1A, MATN2, MBOAT1, MBOAT2, MCCC2, MCHR1, MCM10, MCOLN3, MDFI, MDGA1, ME1, MEAK7, MEDAG, MEF2D, MEGF6, MEIS3, MELK, MELTF, MEMO1, MEOX1, MEOX2, METAP1, METTL24, MFAP4, MFAP5, MFGE8, MFSD2A, MGLL, MGP, MGST1, MICU3, MINAR1, MLF1, MLKL, MLLT11, MLXIP, MMADHC, MMP11, MMP12, MMP14, MMP16, MMP17, MMP27, MMP28, MMP7, MMP9, MMRN1, MMRN2, MOGAT2, MOXD1, MPDZ, MPHOSPH10, MPHOSPH6, MPZ, MPZL2, MPZL3, MRC2, MREG, MRGPRF, MRPL13, MRPL35, MSMO1, MSRB1, MSRB3, MSX1, MSX2, MT1A, MT1E, MT1M, MT1X, MT2A, MT4, MTF1, MTFR2, MTO1, MTRR, MUC20, MUCL1, MVD, MX1, MX2, MXD1, MXRA7, MXRA8, MYADM, MYBL2, MYC, MYCBP, MYCL, MYCN, MYD88, MYH11, MYH14, MYOC, MYOM1, MYOM2, MYOM3, MYRF, N4BP2L1, NABP1, NACAD, NAGLU, NAP1L3, NBL1, NCALD, NCAPH, NCKAP5L, NCOR2, NDC80, NDNF, NDP, NDRG4, NEB, NECAB1, NEDD9, NEIL3, NEK2, NELL2, NETO2, NEU2, NEXN, NFATC4, NFE2L3, NFKBIA, NID1, NID2, NIFK, NIPA2, NIPAL4, NKD1, NKD2, NLGN1, NLRP1, NLRP2, NLRP3, NLRX1, NNMT, NOCT, NOD2, NOLC1, NOP16, NOP53, NOS2, NOSTRIN, NOVA1, NOX4, NPAS1, NPC1, NPM3, NPR1, NPTX2, NPY1R, NR3C2, NR4A1, NR4A2, NRBF2, NRCAM, NRN1, NSDHL, NT5C3A, NT5E, NTF3, NTN1, NTN4, NUAK1, NUF2, NUMBL, NUP210, NUS1, NUSAP1, NXPH4, NYNRIN, OAF, OAS1, OAS2, OAS3, OASL, OLFML1, OLFML2A, OLFML2B, OLFML3, ORAI3, ORC1, ORC6, OSM, OSR1, OSR2, OTUB2, OTUD1, OVCH2, P2RX1, P2RX7, P2RY2, P3H1, P3H3, P3H4, PA2G4, PABPC3, PADI1, PADI3, PAFAH1B3, PAK3, PALM, PAM, PAMR1, PANK1, PANX1, PAPLN, PAQR5, PARPBP, PAX3, PBK, PBXIP1, PCDH12, PCDH20, PCDHB11, PCDHB12, PCDHB4, PCLAF, PCLO, PCOLCE, PCOLCE2, PCP4L1, PCSK5, PCSK9, PDCD1, PDCD10, PDE2A, PDE3A, PDE4A, PDE9A, PDGFB, PDGFC, PDGFD, PDGFRA, PDGFRB, PDGFRL, PDIA5, PDK4, PDLIM3, PDP2, PDZD4, PDZK1IP1, PDZRN3, PDZRN4, PEAR1, PELI2, PER1, PFKFB2, PFKFB4, PGAM1, PGAM5, PGBD5, PGD, PGGHG, PGLYRP3, PGLYRP4, PGM2, PGM5, PGR, PHACTR3, PHAF1, PHLDA2, PHLDB1, PHYH, PHYHD1, PHYHIP, PI15, PI16, PI3, PIEZO2, PIGW, PINLYP, PIP, PIP4P2, PIRT, PITX1, PKD1, PKD1L2, PKDCC, PKHD1L1, PKIG, PKN1, PLA2G2A, PLA2G2F, PLA2G3, PLA2G4B, PLA2G4D, PLA2G4E, PLA2G6, PLA2G7, PLAC9, PLAGL2, PLAT, PLB1, PLBD1, PLCB4, PLCH2, PLCL2, PLEKHA6, PLEKHG4, PLEKHG5, PLGRKT, PLIN5, PLK1, PLK4, PLLP, PLPP3, PLPP7, PLPPR4, PLS1, PLSCR1, PLVAP, PLXNA4, PLXNB3, PLXND1, PM20D1, PMFBP1, PMP22, PNLIPRP3, PNMA8B, PNP, PNPLA7, PODN, POFUT2, POLB, POLE3, POLQ, POLR3G, POLR3K, PON2, PON3, POP1, POPDC2, POSTN, POU6F1, PPARD, PPARGC1B, PPFIA2, PPFIBP2, PPID, PPIF, PPOX, PPP1R14A, PPP1R15A, PPP1R1B, PPP1R3C, PPP1R9A, PRC1, PRDM1, PRDM6, PRELID1, PRELP, PRG4, PRKCB, PRKCI, PRKCQ, PRKD1, PRKG2, PRLR, PRMT3, PRND, PROB1, PRODH, PRR11, PRR15L, PRR9, PRRG4, PRSS16, PRSS22, PRSS27, PRSS3, PRTFDC1, PSMA5, PSMD1, PSMD11, PSMD12, PSME2, PSME3, PSPH, PTAFR, PTGER2, PTGFR, PTGIS, PTGR2, PTGS2, PTN, PTPN21, PTPRD, PTPRE, PTPRG, PTPRM, PTPRS, PTPRU, PTTG1, PXDC1, PXN, PXYLP1, PYCARD, PYGL, PYROXD2, QPRT, RAB10, RAB23, RAB24, RAB25, RAB27A, RAB38, RAB3B, RAB3IL1, RAB5IF, RABIF, RAC2, RAD50, RAD51AP1, RADIL, RAET1L, RAI2, RALGDS, RAPGEF3, RARA, RARRES1, RASAL1, RASD1, RASEF, RASGRP1, RASL11A, RASL12, RASSF10, RASSF8, RBM24, RBM47, RBP1, RBP7, RBPMS2, RCAN2, RCN2, RCN3, RDH12, RDH16, RECK, REEP6, REL, REM1, RENBP, RFX2, RGCC, RGS16, RGS2, RGS20, RGS22, RGS6, RGS7BP, RHCG, RHOB, RHOBTB1, RHOBTB3, RHOC, RIDA, RIGI, RIMKLB, RIMS2, RIMS3, RIOK1, RIPK4, RMI2, RNASE4, RND1, RNF112, RNF150, RNF152, RNF180, RNF182, RNF212, RNF222, RNF225, ROBO4, ROR2, RORC, ROS1, RPL22L1, RPTN, RRAS, RRM2, RSAD2, RSPO3, RTKN2, RTN4RL1, RTN4RL2, RTP4, RYR2, S100A14, S100A16, S100A2, S100A3, S100A7A, S100A8, S100P, S1PR1, S1PR2, SACK1A, SAMD15, SAMD4A, SAMD5, SAMD9, SAMSN1, SAPCD2, SATB2, SC5D, SCAPER, SCARA3, SCARA5, SCARF1, SCARF2, SCART1, SCCPDH, SCEL, SCGB1D2, SCGB2A2, SCN3A, SCNN1D, SCRN3, SCYL2, SDC2, SDK1, SDK2, SDR42E1, SDR9C7, SEC14L2, SEC14L6, SEC24A, SEH1L, SELENOM, SELL, SEMA3A, SEMA3B, SEMA3D, SEMA3E, SEMA4A, SEMA6B, SEMA7A, SEPHS2, SERINC2, SERPINA1, SERPINA12, SERPINA3, SERPINA5, SERPINB1, SERPINB13, SERPINB4, SERPINB8, SERPINB9, SERPINF1, SERPINH1, SFN, SFRP2, SGCD, SGCE, SGCG, SGK2, SGO1, SGPP2, SGSM1, SH3BP2, SHANK3, SHB, SHC2, SHCBP1, SHISA2, SHISA4, SHISA6, SHOC1, SHROOM2, SIK1, SIM1, SIM2, SKA1, SKI, SLAMF1, SLAMF6, SLAMF7, SLC11A2, SLC12A4, SLC12A8, SLC15A1, SLC16A10, SLC16A2, SLC16A5, SLC16A9, SLC17A7, SLC17A9, SLC19A3, SLC20A2, SLC22A15, SLC22A17, SLC23A2, SLC25A15, SLC25A27, SLC25A29, SLC25A42, SLC25A44, SLC25A5, SLC26A9, SLC27A1, SLC27A2, SLC27A6, SLC28A3, SLC29A1, SLC2A10, SLC2A13, SLC2A3, SLC2A4, SLC2A9, SLC31A1, SLC35D4, SLC35F3, SLC39A10, SLC39A2, SLC39A6, SLC39A8, SLC40A1, SLC41A1, SLC43A1, SLC46A2, SLC4A3, SLC52A3, SLC5A1, SLC60A1, SLC60A2, SLC6A14, SLC6A2, SLC7A1, SLC7A11, SLC7A5, SLC7A8, SLCO4C1, SLFN11, SLIT3, SLITRK4, SMARCA1, SMC2, SMC4, SMCO4, SMIM10, SMIM3, SMOC1, SMOC2, SMOX, SMPD3, SMPDL3B, SMURF2, SNCG, SNRK, SNRPA1, SNTA1, SNTB1, SNX10, SNX20, SNX21, SOAT1, SOCS2, SOCS3, SOD2, SOD3, SORBS3, SORCS1, SOSTDC1, SOX13, SOX17, SOX5, SOX6, SOX7, SOX9, SP110, SPC25, SPDL1, SPIN4, SPINK5, SPOCK1, SPOCK2, SPON1, SPON2, SPRR1A, SPRR1B, SPRR2B, SPRR2D, SPRR2E, SPRR2F, SPRR4, SPRY1, SPRY2, SPSB1, SPTLC2, SPTLC3, SPTSSA, SQLE, SQOR, SRD5A1, SRD5A3, SRGAP2, SRM, SRMS, SRPRB, SRPX2, SRXN1, SSBP4, SSC5D, SSPN, SSTR2, ST3GAL2, ST3GAL3, ST6GALNAC1, ST8SIA4, STAB2, STAC2, STARD13, STARD8, STARD9, STAT1, STIL, STK32B, STRIP2, STUM, STX6, STXBP6, STYK1, SUCO, SULF1, SULT2B1, SUN1, SUSD4, SUV39H2, SVEP1, SYBU, SYDE1, SYDE2, SYNE1, SYNE3, SYNPO2, SYT8, TACC1, TACC3, TACR2, TAF13, TAF1D, TAFA2, TAFA5, TAL1, TAMALIN, TARS1, TBX15, TBX18, TBX2, TBX3, TBX5, TC2N, TCEA3, TCEAL3, TCEAL7, TCHHL1, TCIM, TCN1, TDP2, TECR, TEDC1, TEF, TENM1, TENM2, TENT5A, TET1, TFDP1, TFF3, TFPI, TFPI2, TFRC, TGFA, TGFB1I1, TGFB3, TGFBI, TGFBR3, TGM1, TGM3, THBS3, THOC3, THY1, TICRR, TIE1, TIFAB, TIGAR, TIGIT, TIMCC, TIMP2, TINAGL1, TIPARP, TK2, TLCD2, TLCD4, TLE2, TLL1, TLN2, TLR2, TLR4, TLR8, TM4SF19, TMC5, TMEM119, TMEM132B, TMEM132C, TMEM154, TMEM200A, TMEM252, TMEM255B, TMEM266, TMEM33, TMEM40, TMEM45A, TMEM45B, TMEM47, TMEM54, TMEM69, TMEM86A, TMEM8B, TMEM97, TMPRSS11D, TMPRSS4, TNFAIP3, TNFAIP6, TNFRSF21, TNFSF10, TNN, TNNC1, TNNT1, TNNT3, TNRC18, TNS1, TNS2, TOM1L1, TOP1, TOP2A, TP53AIP1, TPBG, TPD52L1, TPPP, TPPP3, TPST1, TPX2, TRAM2, TREX2, TRIM13, TRIM14, TRIM16, TRIM21, TRIM22, TRIM59, TRIM9, TRIP13, TRPC1, TRPM4, TRPM6, TRPV3, TSC22D1, TSC22D3, TSLIG3A, TSPAN2, TSPAN4, TSPAN8, TSPYL2, TSSK3, TST, TTC28, TTC39A, TTC39B, TTC9, TTK, TTLL7, TUBA1C, TUBA4A, TUBB3, TWIST1, TXNDC17, TXNL1, TYMP, UAP1, UBE2A, UBE2C, UBE2F, UBE2L6, UBE2T, UCHL1, UGT3A2, ULBP2, UNC5B, UNC93A, UPP1, USB1, USHBP1, USP2, UST, UTP3, UTP4, VANGL2, VASN, VDAC1, VGLL3, VILL, VIM, VIT, VNN1, VSIG10L, VSIG4, VSIG8, VSNL1, VSTM2L, WARS1, WDHD1, WDR53, WEE1, WFDC1, WFDC12, WFS1, WIF1, WNK2, WNT16, WNT2, WNT2B, WNT5A, WNT7B, WNT9A, WSCD1, WSCD2, WWC1, XAF1, XDH, XKRX, XPNPEP2, XPR1, YOD1, ZBED2, ZBP1, ZBTB10, ZBTB16, ZC3H12A, ZC3H12C, ZCCHC24, ZDHHC11, ZDHHC21, ZFP36, ZFP36L2, ZFPM2, ZIC1, ZNF165, ZNF185, ZNF215, ZNF251, ZNF273, ZNF34, ZNF358, ZNF365, ZNF385B, ZNF385D, ZNF395, ZNF423, ZNF469, ZNF485, ZNF487, ZNF521, ZNF559, ZNF561, ZNF562, ZNF589, ZNF662, ZNF704, ZNF726, ZNF770, ZNF83, ZNF850, ZNF853, ZNF880, ZSCAN18, ZSCAN31, ZWILCH, ZWINT

Column: 41598_2018_29472_MOESM2_ESM.xlsx-HF_vs_C-gene_id
Caption: Differential expression analysis revealed 2297 differentially expressed (DE) genes (DEGs) in CP vs C, 23**1**  Supplementary Table 1
Genes (1285): A4GALT, ABCA3, ABCA6, ABCA8, ABCA9, ABHD17B, ABL1, ABLIM3, ACACA, ACACB, ACER1, ACKR1, ACKR2, ACKR3, ACP3, ACP7, ACSBG1, ACVRL1, ADA2, ADAM23, ADAM33, ADAMTS1, ADAMTS10, ADAMTS15, ADAMTS2, ADAMTS4, ADAMTSL1, ADAP2, ADCY2, ADCY6, ADGRA2, ADGRD1, ADGRL3, ADH1B, ADH7, ADIPOR1, ADRB2, AGTR1, AKAP12, AKR1B10, ALDH1A2, ALDH3B2, ALDH7A1, ALOX12B, ALOX15, ALOXE3, AMMECR1, ANKEF1, ANKRD18A, ANKRD31, ANKRD33B, ANP32B, AOC3, AOX1, APBB1, APELA, APOE, APOL6, APOLD1, APOOL, AQP5, AQP9, AR, ARAP2, ARFGEF3, ARG1, ARHGAP11A, ARHGAP6, ARHGEF25, ARHGEF26, ARL5B, ARPC2, ARPC5L, ARV1, ASAP2, ASPM, ATF3, ATG3, ATIC, ATOH8, ATP10A, ATP10B, ATP10D, ATP1B3, ATP6V0C, ATP6V0D1, ATP6V1B2, ATP6V1D, ATP8B2, AURKA, AVPI1, AVPR1A, AXL, AZGP1, BAG2, BCAR3, BCL2, BCL6B, BDH1, BEX2, BHMT2, BIRC5, BLM, BLNK, BLOC1S3, BMAL2, BMP1, BMP3, BNC1, BOC, BPIFC, BRAP, BRCC3, BRIP1, BTC, BTG3, BTNL9, BUB1, C11orf96, C12orf56, C14orf132, C18orf21, C1QA, C1QTNF2, C1orf115, C5AR1, C5orf22, C7, C9orf85, CACNA1H, CACNB4, CADM3, CALHM2, CALML3, CASP14, CASP2, CAVIN2, CAVIN3, CBR1, CBX7, CCBE1, CCDC3, CCDC34, CCL13, CCL14, CCL17, CCL18, CCL19, CCL22, CCL5, CCN1, CCN2, CCN5, CCNB1, CCNB2, CCNYL1, CCR5, CCR7, CCT6A, CD14, CD1B, CD1E, CD2, CD226, CD300LG, CD34, CD3D, CD3E, CD3G, CD69, CD99L2, CDA, CDC25A, CDC42EP2, CDC6, CDC7, CDCA2, CDCA5, CDCA7, CDH22, CDH26, CDH3, CDK5R1, CDK7, CDKN2B, CDKN3, CDS1, CEACAM19, CEACAM5, CEBPD, CENPE, CENPF, CEP55, CERS3, CFAP298, CFD, CHAF1B, CHEK1, CHI3L2, CHMP4C, CHPT1, CHRAC1, CHRD, CHRNA5, CHRNA9, CHST2, CISD2, CKAP2, CKAP2L, CKMT1A, CLDN11, CLDN23, CLDN5, CLDN8, CLEC11A, CLEC2A, CLEC2D, CLEC3B, CLEC7A, CLPX, CLSPN, CMAS, CMKLR2, CMYA5, CNDP2, CNFN, CNKSR2, CNNM4, CNR1, CNTN4, CNTNAP3, COA6, COL11A1, COL16A1, COL21A1, COLEC12, COMP, COX5A, CPA4, CPED1, CPSF3, CPZ, CRAT, CRCT1, CRISP3, CROCC, CSNK2A2, CSRNP1, CSRP2, CST7, CSTB, CTDNEP1, CTHRC1, CTLA4, CTSC, CTSF, CTSV, CUEDC1, CWH43, CXCL10, CXCL2, CYCS, CYP1B1, CYP2W1, CYP3A5, CYP4B1, CYP4F22, CYSRT1, DAPL1, DBN1, DCHS1, DCLK1, DCLRE1B, DDHD1, DDR2, DDX1, DDX52, DENND2A, DEPDC1B, DEPTOR, DHCR7, DHX32, DIPK2B, DKC1, DKK1, DKK2, DLG2, DLGAP5, DLX3, DLX5, DNAJB6, DPAGT1, DSC2, DSG3, DUOX1, DUOXA1, DUSP1, DUSP14, DUSP6, DYNLL1, DYNLT3, DZIP1L, E2F2, E2F8, EAF1, EBF3, EBNA1BP2, ECT2, EDIL3, EDN1, EEF2K, EFEMP2, EFR3B, EGFL7, EGR2, EHF, EIF2S1, EIF2S2, EIF5B, EIF6, ELN, ELOVL3, ELOVL4, ELOVL7, EMC7, EMILIN1, EMILIN2, EMP3, ENDOU, ENPEP, ENTPD3, EPB41L4A, EPGN, EPHB1, EPHX3, EPN3, EPSTI1, ERAP2, EREG, ERG28, ERO1A, ERVMER34-1, ESCO2, ESR1, ESRP1, ESYT3, EVC2, EXO1, EZH1, EZH2, F10, F3, F5, FABP3, FABP5, FAIM2, FAM110C, FAM111B, FAM117A, FAM13A, FAM162A, FAM167A, FAM180A, FAM180B, FAM220A, FAM234B, FAM241A, FAM25A, FAM89A, FAP, FAT3, FAT4, FAXDC2, FBLN5, FBLN7, FBXO31, FBXO45, FBXO5, FCGRT, FCHSD1, FDFT1, FEN1, FERMT2, FETUB, FGFR1, FGFR3, FHIP1A, FILIP1, FKBP10, FLCN, FLT4, FN1, FNDC10, FOLR2, FOS, FOSB, FOSL1, FOXN1, FOXRED2, FRAS1, FREM1, FRMPD1, FSTL3, FUCA1, FUT2, FXYD1, FXYD3, FXYD6, FYB1, FZD10, GADD45B, GALNT15, GALNT16, GALNT17, GALNT3, GALNT6, GAR1, GAREM1, GAS1, GAS6, GASK1A, GATA3, GATA6, GBA1, GBP1, GBP3, GBP4, GBP5, GBP6, GCH1, GCNT4, GDA, GDPD3, GFAP, GFPT2, GFRA1, GGCT, GGH, GINS1, GINS2, GJA3, GJB4, GJB6, GJC2, GLRX, GLTP, GNA11, GNL2, GPATCH4, GPC3, GPIHBP1, GPR15LG, GPRIN1, GREB1, GREB1L, GREM2, GRPEL1, GSDMA, GSDMC, GSK3A, GSKIP, GSTM3, GSTM5, GUCY1A2, GUF1, GXYLT2, GYPC, H1-0, H1-1, H2AZ1, H2BC9, H3C12, H3C3, H6PD, HAL, HAND2, HAS2, HAT1, HCCS, HDDC2, HEPHL1, HERC6, HEXA, HIC1, HIGD1A, HJURP, HK2, HLA-C, HLA-DQA1, HLA-DRB1, HLA-DRB5, HMCN2, HMGB2, HMGCR, HMMR, HMOX1, HOMER1, HOMER2, HOOK1, HOXA13, HPGD, HPSE, HSD11B1, HSPA12B, HSPA2, HSPA4L, HSPB7, HTATIP2, HTRA3, HYAL4, ICOS, ID4, IDH3A, IDI1, IDO1, IER2, IFI27, IFI30, IFI44, IFI6, IFIH1, IFIT3, IFITM10, IGDCC4, IGFBP5, IGFBP6, IGFL3, IGSF3, IKZF2, IKZF3, IL2RG, IL33, IL34, IL36B, IL36G, IL36RN, INA, INHBA, INHBB, INMT, INPP5A, IPCEF1, IQCN, IRS1, IRX3, ISLR, ITGA11, ITGA7, ITGB3, ITGB6, ITIH5, ITSN2, IVL, JARID2, JCHAIN, JDP2, JMY, JPH2, JUN, JUNB, JUND, KANK3, KAT2B, KAZALD1, KCNA1, KCNA3, KCNA6, KCND2, KCNG3, KCNJ15, KCNK2, KCNK6, KCTD1, KCTD21, KDM1B, KIF11, KIF15, KIF18A, KIF23, KIF26A, KIF2A, KIF4A, KLF15, KLF2, KLF9, KLK10, KLK13, KLK8, KLK9, KNL1, KPLCE, KPNA2, KRT15, KRT19, KRT25, KRT27, KRT3, KRT31, KRT6A, KRT6C, KRT7, KRT71, KRT74, KRT77, KRT78, KRT79, KRT9, KY, LAD1, LAMA5, LAMB2, LAMC3, LAMP3, LAMTOR4, LCE1A, LCE1B, LCE1C, LCE1E, LCE1F, LCE2A, LCE2C, LCE2D, LCE3D, LCE3E, LCE5A, LCE6A, LCLAT1, LCP1, LEO1, LFNG, LGR5, LHX6, LIFR, LILRB5, LIMS2, LIN7C, LIPH, LMCD1, LONRF2, LOXL4, LPAR5, LRATD1, LRIG1, LRP3, LRP5, LRRC17, LRRC8D, LRRN4CL, LTBP4, LTV1, LVRN, LYNX1, LYPD3, LYPD5, LYPLA1, LYZ, MAL2, MAMDC2, MAN1A1, MAN1C1, MAOA, MAP3K9, MAP7, MAPK3, MAPK6, MAPT, MARCO, MAST2, MBOAT2, MCCC2, MCEE, MCF2L, MCM10, MCM8, MCUR1, MDGA1, ME1, MED21, MEDAG, MEGF6, MELK, MELTF, MEMO1, MET, METAP1, MFSD2A, MICAL3, MICALL1, MITF, MKI67, MMADHC, MMP12, MMP16, MMP27, MMRN1, MMRN2, MND1, MNDA, MPDZ, MPHOSPH10, MPHOSPH6, MPZL2, MPZL3, MRC2, MREG, MRGPRF, MRPL13, MRPL3, MRPL35, MRPL51, MRPL58, MRPS10, MRPS15, MSMO1, MSX1, MT1E, MT1M, MT1X, MT2A, MTF1, MTFR2, MTIF2, MX1, MXD1, MXRA8, MYC, MYCBP, MYD88, MYH14, MYO1B, MYO6, NAALAD2, NAALADL2, NABP2, NBPF1, NCAPH, NCKAP5L, NDC80, NDRG4, NDUFB9, NEDD9, NEFL, NEIL3, NEK2, NELL2, NETO2, NEU2, NFATC4, NFE2, NFE2L3, NHERF1, NIPA2, NIPAL4, NLGN4X, NLRP10, NLRP3, NMU, NNMT, NOD2, NOL7, NOS1, NOVA1, NOX4, NPAS2, NPDC1, NPR1, NPR3, NPY1R, NR4A1, NR4A2, NRBF2, NRN1, NT5C3A, NTN1, NTN4, NUAK1, NUAK2, NUBP1, NUS1, NUSAP1, OAF, OAS1, OAS2, OAS3, OASL, OBSCN, OLA1, OLFML1, OLFML3, ORAI3, ORC6, OSBPL5, OSR1, OSR2, OTUB2, OTUD4, OTX1, OXCT1, P3H1, P3H3, PA2G4, PABPC3, PAICS, PAK3, PALM, PAMR1, PAQR5, PARD6B, PARP2, PATL1, PAX3, PBXIP1, PCDH12, PCDH20, PCLO, PCOLCE, PCSK5, PDCD10, PDCL3, PDE2A, PDGFC, PDGFRL, PDK4, PDLIM3, PDZD11, PDZK1IP1, PDZRN3, PDZRN4, PELI2, PFKFB2, PGAM1, PGGHG, PGLYRP3, PGM2, PGM5, PHAF1, PHGDH, PHLDB1, PHYHIP, PI16, PI3, PIEZO2, PITPNB, PKDCC, PKHD1L1, PKN1, PLA2G2A, PLA2G2F, PLA2G3, PLA2G4D, PLA2G4E, PLA2G5, PLAC9, PLAT, PLBD1, PLCH2, PLEKHA6, PLEKHF2, PLEKHG5, PLK4, PLOD1, PLPP3, PM20D1, PNLIPRP3, PNO1, PNP, PNPLA7, PODN, POFUT2, POLQ, POLR3G, POPDC2, POU2F3, PPARD, PPID, PPIF, PPIG, PPP1R15A, PPP1R1B, PPP1R3C, PPP2R2A, PRC1, PRDM1, PRELID1, PRKAA2, PRKCI, PRKG2, PRMT3, PROCR, PROSER1, PRR11, PRRG4, PRSS16, PRSS27, PRX, PRXL2A, PSAT1, PSMA4, PSMA5, PSMD1, PSMD11, PSMD12, PSME2, PSME3, PSMG1, PTGER2, PTGIS, PTPRC, PTPRD, PTPRE, PTPRS, PTPRU, PTPRZ1, PTTG1, PXDC1, PYCARD, PYROXD2, R3HDM1, RAB25, RAB27B, RAB36, RAB38, RAB3B, RAB3IL1, RAB3IP, RAB5A, RABIF, RACGAP1, RAD50, RAD51AP1, RAI2, RANBP9, RAPGEF3, RARRES2, RASD1, RASSF10, RBM34, RCN2, RCN3, RDH12, RDH16, RECK, RETREG1, RFX2, RGCC, RGMA, RGS16, RGS2, RGS20, RGS22, RHBDL2, RHOB, RHOBTB3, RHOD, RHOU, RIGI, RIMOC1, RIMS3, RIOK1, RIPK4, RMI1, RMI2, RNASE1, RNF20, RNF222, ROBO4, ROR2, RPP38, RPS28, RPTN, RRAGC, RRAS, RRM2, RSAD2, RSPO1, RTL8A, S100A11, S100A14, S100A16, S100A2, S100A7, S100A7A, S100A8, S100A9, SAAL1, SACK1C, SAMD4A, SAMD9, SAMSN1, SAP130, SAT1, SCAF4, SCARA5, SCARB1, SCCPDH, SCN3A, SCRN3, SDC2, SDK2, SDR16C5, SDR42E1, SDR9C7, SEC16B, SELENOM, SEMA3A, SEMA3B, SEMA3D, SEMA3E, SEMA3G, SEMA4B, SEMA4D, SEMA6B, SEMA6D, SEPHS2, SERINC2, SERPINA5, SERPINB12, SERPINB3, SERPINB4, SERPINB8, SERPINF1, SERPINH1, SERTAD2, SESN3, SFN, SGO1, SGPP2, SGSM1, SH3BGRL3, SHANK3, SHB, SHC2, SHC3, SHE, SHISAL1, SHROOM3, SIAH2, SIGLEC1, SKA1, SLAMF7, SLC12A4, SLC12A7, SLC15A1, SLC16A9, SLC1A4, SLC22A3, SLC25A44, SLC25A5, SLC26A9, SLC27A1, SLC28A3, SLC29A1, SLC2A1, SLC30A1, SLC31A1, SLC39A14, SLC39A6, SLC43A1, SLC6A14, SLC6A2, SLC6A9, SLC7A1, SLC7A11, SLC7A5, SLC7A8, SLC8A1, SLCO2A1, SLITRK4, SLURP1, SMC2, SMG7, SMIM3, SMOC2, SMOX, SMPDL3B, SNAI2, SNAP29, SNCG, SOCS3, SOD3, SORT1, SOWAHC, SOX13, SOX5, SOX7, SPAG1, SPDL1, SPIN4, SPIRE1, SPOCK2, SPRR2A, SPRR2B, SPRR2D, SPRR2E, SPRR2G, SPRY2, SPRY4, SPRYD7, SPTLC3, SPTSSB, SQLE, SRD5A3, SRM, SRPK1, SRPRB, SRXN1, SSX2IP, STAB1, STAB2, STAM, STARD9, STAT1, STC1, STIL, STK32B, STRIP2, STS, STUM, STXBP1, SULT2B1, SUSD2, SVEP1, SYBU, SYDE2, SYNE1, SYNE3, SYT8, TAB2, TACC3, TAF13, TAF15, TAFA5, TAMALIN, TARS1, TBX15, TCHH, TDP2, TECR, TENM1, TENM2, TEX2, TFDP1, TFG, TGFB1I1, TGFBR3, TGM1, TGM3, TGM5, THBS2, THBS3, THBS4, TIE1, TIFA, TIGAR, TIGIT, TIMP3, TINAGL1, TIPARP, TLE2, TLL1, TLN2, TLR4, TMEM117, TMEM119, TMEM131, TMEM131L, TMEM132C, TMEM14A, TMEM40, TMEM45B, TMEM54, TMEM60, TMEM79, TMEM86A, TMPRSS11D, TMPRSS11F, TNFAIP3, TNFRSF21, TNFSF10, TNFSF9, TNS3, TOM1L1, TOP2A, TPBG, TPD52, TPD52L1, TPMT, TPPP, TPSB2, TPX2, TREX2, TRIM14, TRIM16, TRIM7, TRIO, TRPV3, TSC22D1, TSC22D3, TSLIG3A, TSPAN4, TSPAN8, TTC38, TTC39A, TTC39B, TTC9, TTK, TUBA1C, TUBB2A, TUBGCP6, TWF1, TWIST1, TXN, TXNDC17, UBE2A, UBE2E3, UBE2G1, UBE2K, UBLCP1, UBQLN2, UBXN2B, UCP2, UNC5B, USB1, USH1G, USP2, UST, UTP3, UTP4, VDAC1, VDAC2, VIT, VMP1, VPS29, VSIG10L, VSNL1, VWA2, WDHD1, WDR53, WDR76, WEE1, WFDC12, WFS1, WIF1, WNK2, WNT16, WNT5A, WSB2, WSCD1, XAF1, XDH, XK, XKRX, XPNPEP2, XRCC1, YAE1, YOD1, YWHAZ, ZBTB16, ZBTB7A, ZBTB7C, ZC3H15, ZC4H2, ZCCHC24, ZDHHC23, ZFP36L2, ZFPM2, ZFTA, ZNF135, ZNF165, ZNF208, ZNF273, ZNF319, ZNF358, ZNF469, ZNF546, ZNF577, ZNF662, ZNF667, ZNF770, ZNF83, ZRANB1, ZSCAN18, ZSWIM1, ZSWIM6, ZWILCH
